Paper: PMC6546744 (part 9 of 11)
Gene lists read by software from the paper's tables and supplementary files (Rummagene). Names were converted to human gene symbols, whatever the organism studied; row order is not kept.

Column: 41467_2019_10307_MOESM5_ESM.xlsx-D458andD283-Unnamed_18
Caption: Across both lines, the essential genes exploited by BETi were enriched for members of **3**  Supplementary Data 3
Genes (30): NUP205, POLD3, CDK2, ALG3, HUS1, CDK4, POLA1, NUP133, DHODH, CDC6, ANAPC7, CNOT7, NUP107, EGR1, GINS1, MCM4, CASP1, RPL15, NUP214, CDC45, ATR, HK1, NUP37, CNOT6, CDC20, CDK1, MCM5, CCNA1, NUP155, E2F1

Column: 41467_2019_10307_MOESM5_ESM.xlsx-D458andD283-Unnamed_19
Caption: Across both lines, the essential genes exploited by BETi were enriched for members of **3**  Supplementary Data 3
Genes (28): CDK2, NUP43, MCM5, HK2, CREBBP, NUP153, EIF2AK2, ALG5, CDK1, POLD4, CDK4, CCNA2, FBXO5, RPL17, CDC6, NUP188, NUP35, DPYD, POLA2, NUP210, CNOT7, BUB1, GINS2, CBL, CNOT8, CDC45, NUP133, MCM6

Column: 41467_2019_10307_MOESM5_ESM.xlsx-D458andD283-Unnamed_20
Caption: Across both lines, the essential genes exploited by BETi were enriched for members of **3**  Supplementary Data 3
Genes (30): NUP205, DPYS, AURKA, DCP1A, POLD1, CDC20, CDK2, NUP50, DDX18, CD44, BUB1B, CDK7, NUP214, CDC6, NUP37, MCM7, CHEK1, CNOT8, CDC7, NUP153, ALG6, EIF4A1, NUP155, RPL18, POLE, MCM10, MCM6, GINS4, RPL10, HK3

Column: 41467_2019_10307_MOESM5_ESM.xlsx-D458andD283-Unnamed_21
Caption: Across both lines, the essential genes exploited by BETi were enriched for members of **3**  Supplementary Data 3
Genes (27): MCM7, CHEK2, RPL18A, POLE2, DCP1B, NUP188, NUP210, CDC7, DTYMK, EIF4A2, LIG1, BUB3, ALG8, CDC45, AURKB, CDKN1A, CDK1, NUP54, E2F3, MCM2, NUP35, NUP43, NUP155, MCM8, DCP1A, RPL10A, POLD2

Column: 41467_2019_10307_MOESM5_ESM.xlsx-D458andD283-Unnamed_22
Caption: Across both lines, the essential genes exploited by BETi were enriched for members of **3**  Supplementary Data 3
Genes (28): CHUK, NUP214, PRIM1, NUP205, NUP107, MCM10, NUP37, EIF4A3, EIF2S1, MCM8, NUP50, RPL19, ORC1, CCNA1, DUT, DCP1B, DBF4, MCM3, NUP62, CDCA8, POLD3, CDKN1B, PCNA, ALG9, CDC6, DCP2, NUP188, CDK2

Column: 41467_2019_10307_MOESM5_ESM.xlsx-D458andD283-Unnamed_23
Caption: Across both lines, the essential genes exploited by BETi were enriched for members of **3**  Supplementary Data 3
Genes (30): CIITA, NUP85, MCM2, RPL21, B9D2, HUS1, DCPS, EIF4A1, ENTPD1, NUP133, CCNA2, POLA1, AP3M1, NUP205, NUP35, CDC7, CDKN2A, DCP2, MCM4, ORC1, PRIM2, NUP43, ORC2, NUP210, CDK4, CDT1, EIF4E, POLD4, NUP54, CDK2

Column: 41467_2019_10307_MOESM5_ESM.xlsx-D458andD283-Unnamed_24
Caption: Across both lines, the essential genes exploited by BETi were enriched for members of **3**  Supplementary Data 3
Genes (30): POLE, MCM5, DCPS, CKS1B, NUP88, ENTPD3, EIF4E2, ARFGEF2, CDT1, NUP153, BIRC5, CDCA8, CCNB1, ORC2, CDK6, EIF4E, NUP50, RFC2, RPL22, ORC3, RPL11, NUP37, NUP214, NUP210, CDKN2C, POLA2, CISH, NUP62, MCM3, DDX6

Column: 41467_2019_10307_MOESM5_ESM.xlsx-D458andD283-Unnamed_25
Caption: Across both lines, the essential genes exploited by BETi were enriched for members of **3**  Supplementary Data 3
Genes (30): ORC3, RPL12, MCM6, NUP214, CDK2, ENTPD4, CENPA, DDX20, POLD1, MCM4, DIS3, CCNB2, NUP93, POLE2, CEBPA, CRK, CDK7, RFC3, RPL22L1, ORC4, BTRC, ARSA, NUP43, EIF4E3, EIF4G1, NUP35, NUP155, NUP85, NUP54, CUL1

Column: 41467_2019_10307_MOESM5_ESM.xlsx-D458andD283-Unnamed_26
Caption: Across both lines, the essential genes exploited by BETi were enriched for members of **3**  Supplementary Data 3
Genes (29): CRKL, NUP35, NUP37, ARSB, POLE3, ENO1, ENTPD5, CDKN1A, NUP62, ORC5, CCNB3, CES1, EDC3, MCM7, BUB1, NUP88, NUP50, NUP58, ORC4, RPL23, DNA2, POLD2, DBF4, NUP188, MCM5, RFC4, DDX6, EIF4G1, CENPC

Column: 41467_2019_10307_MOESM5_ESM.xlsx-D458andD283-Unnamed_27
Caption: Across both lines, the essential genes exploited by BETi were enriched for members of **3**  Supplementary Data 3
Genes (29): POLD3, CSF2, NUP85, CENPH, DIS3, EDC4, EIF4G2, NUP205, ORC5, NUP43, BUB1B, ORC6, ENTPD6, RPL13, FEN1, RFC5, POLE4, NUP93, CCND1, EP300, MCM6, MCM8, NUP42, NUP54, RPL23A, NUP37, DHFR, CDKN1B, ARSL

Column: 41467_2019_10307_MOESM5_ESM.xlsx-D458andD283-Unnamed_28
Caption: Across both lines, the essential genes exploited by BETi were enriched for members of **3**  Supplementary Data 3
Genes (32): PCNA, NUP210, ORC6, CENPI, ARSF, DHFR, MCM10, GINS1, CES2, ENO1, RPL13A, ORC1, MCM7, NUP43, RPL24, FOSL1, RPA1, NUP50, ENTPD8, NUP62, PRIM1, NUP58, CDKN2A, CSF2RA, BUB3, EIF4G3, CDT1, CCND2, EDC3, POLD4, POM121, NUP88

Column: 41467_2019_10307_MOESM5_ESM.xlsx-D458andD283-Unnamed_29
Caption: Across both lines, the essential genes exploited by BETi were enriched for members of **3**  Supplementary Data 3
Genes (31): ARSG, NUP93, MCM2, CENPK, CENPA, CES3, RPA2, GAPDH, PRIM2, FCGR1A, POLA1, NUP85, NUP54, NUP42, CSF2RB, KNL1, E2F1, ORC2, NUP214, ENO2, GINS2, RPL14, CDKN2B, NUP50, RAE1, CCND3, EDC4, RPL26, ITPA, MCM8, PRIM1

Column: 41467_2019_10307_MOESM5_ESM.xlsx-D458andD283-Unnamed_30
Caption: Across both lines, the essential genes exploited by BETi were enriched for members of **3**  Supplementary Data 3
Genes (30): GPAM, ARSH, ORC3, PRIM2, RPL15, NUP88, NUP58, CES4A, POLA2, NUP62, NUP35, ENO3, CSH1, FBXO5, NUP54, MCM3, EIF4A1, CENPC, CENPL, SPDL1, CDKN2C, RFC1, RPL26L1, RPA3, GINS4, ORC1, NME1, CCNE1, POM121, RAN

Column: 41467_2019_10307_MOESM5_ESM.xlsx-D458andD283-Unnamed_31
Caption: Across both lines, the essential genes exploited by BETi were enriched for members of **3**  Supplementary Data 3
Genes (29): MCM4, CUL1, ORC4, NME1-NME2, HMGA1, EXOSC1, NUP42, FLNB, RUVBL1, EIF4A2, CDKN2D, CCNE2, POLE, NUP37, PPP2CA, CES5A, ARSI, LIG1, CENPM, ORC2, RPL27, NUP85, CCNA1, NUP62, RAE1, CENPH, NUP93, RFC2, RANBP2

Column: 41467_2019_10307_MOESM5_ESM.xlsx-D458andD283-Unnamed_32
Caption: Across both lines, the essential genes exploited by BETi were enriched for members of **3**  Supplementary Data 3
Genes (29): RANBP2, EIF4A3, RIGI, POM121, ARSJ, NUP88, CCNA2, GBP1, CENPI, ORC3, RPL27A, NUP58, NME2, NUP85, RUVBL2, NUP43, RPL17, ORC5, CREBBP, CENPN, RFC3, SEH1L, CCNH, HSP90AA1, MCM5, CDT1, POLE2, EXOSC10, PPP2CB

Column: 41467_2019_10307_MOESM5_ESM.xlsx-D458andD283-Unnamed_33
Caption: Across both lines, the essential genes exploited by BETi were enriched for members of **3**  Supplementary Data 3
Genes (28): PRIM1, NUP42, RPL28, ORC4, PPP2R1A, TERT, PSIP1, ORC6, RFC4, CKS1B, CENPK, NUP50, CCNB1, GBP2, SEH1L, NME3, NUP93, TPR, CDC14A, DHFR, CENPO, EIF4B, EXOSC2, EGR1, NUP88, MCM6, ARSK, HSPA4

Column: 41467_2019_10307_MOESM5_ESM.xlsx-D458andD283-Unnamed_34
Caption: Across both lines, the essential genes exploited by BETi were enriched for members of **3**  Supplementary Data 3
Genes (29): NME4, RAE1, ORC5, EIF2AK2, WRAP53, XPO1, NUP58, MAX, PRIM2, NXF1, ATP5F1A, CENPL, CCNB2, CENPP, EXOSC3, CUL1, TPR, HSPD1, CDC14B, RPL29, RFC5, PPP2R1B, POLA1, E2F1, MCM7, EIF4E, NUP93, NUP54, GBP4

Column: 41467_2019_10307_MOESM5_ESM.xlsx-D458andD283-Unnamed_35
Caption: Across both lines, the essential genes exploited by BETi were enriched for members of **3**  Supplementary Data 3
Genes (28): EXOSC4, RPA1, PPP2R3B, GBP5, RANBP2, CCND1, NUP58, MAX, EIF4A1, RPL18, EIF4G1, RPL3, DBF4, POLA2, MCM2, CENPQ, MCM8, RNASEH1, POM121, HUWE1, NUP62, CENPM, ORC6, NME5, NUP42, E2F2, CDC16, ATP5F1B

Column: 41467_2019_10307_MOESM5_ESM.xlsx-D458andD283-Unnamed_36
Caption: Across both lines, the essential genes exploited by BETi were enriched for members of **3**  Supplementary Data 3
Genes (29): NUP42, RPA2, RNASEH2A, CENPN, EXOSC5, NME6, E2F3, RAD1, DHFR, MCM3, GBP6, CENPT, ORC1, POM121, PRIM1, ID2, ELAVL1, NUP85, EIF4A2, CCND2, ATP5MC1, RAE1, CDC20, PCNA, POLE, RPL18A, RPL30, SEH1L, MCM10

Column: 41467_2019_10307_MOESM5_ESM.xlsx-D458andD283-Unnamed_37
Caption: Across both lines, the essential genes exploited by BETi were enriched for members of **3**  Supplementary Data 3
Genes (29): GBP7, RAE1, RPL31, CKAP5, SLC25A4, IREB2, RNASEH2B, MCM4, NUP88, E2F4, EXOSC6, PRIM2, DHFR, ORC2, RPA3, RANBP2, NME7, MCM2, PHAX, CCND3, POLA1, POLE2, RPL19, ETF1, RAD17, B3GNT2, CENPO, EIF4A3, CDC23

Column: 41467_2019_10307_MOESM5_ESM.xlsx-D458andD283-Unnamed_38
Caption: Across both lines, the essential genes exploited by BETi were enriched for members of **3**  Supplementary Data 3
Genes (28): SEH1L, B3GNT3, RANBP2, EXOSC1, RPA4, DYRK1A, EIF4E, PRIM1, SLC25A5, CLASP1, KAT2A, RNASEH2C, CDC25A, CCNE1, MCM3, EXOSC7, MCM5, POM121, POLA2, NT5C, NUP93, RAD9A, ORC3, RPL32, E2F5, HERC5, RB1, CENPP

Column: 41467_2019_10307_MOESM5_ESM.xlsx-D458andD283-Unnamed_39
Caption: Across both lines, the essential genes exploited by BETi were enriched for members of **3**  Supplementary Data 3
Genes (28): KAT5, ORC4, POLD1, EIF4E2, NUP58, B3GNT4, RPA1, HLA-A, CCNE2, PRIM2, ALYREF, RPL34, CDC25B, CENPQ, RRM2, SLC25A6, EXOSC2, CLIP1, NT5C1A, SEH1L, E2F6, MCM4, PRMT5, EXOSC8, E2F1, RPL21, MCM6, RFC2

Column: 41467_2019_10307_MOESM5_ESM.xlsx-D458andD283-Unnamed_40
Caption: Across both lines, the essential genes exploited by BETi were enriched for members of **3**  Supplementary Data 3
Genes (26): MCM7, RPA2, NT5C1B, EXOSC9, TFDP1, ORC5, E2F7, CDC25C, MCM5, PSMA1, RPL35, EXOSC3, RAE1, SLC2A1, CENPT, CCNH, DBF4, HLA-B, B3GNT5, TPR, EIF4E3, POLD2, E2F2, NUP42, KIR3DL1, RFC3

Column: 41467_2019_10307_MOESM5_ESM.xlsx-D458andD283-Unnamed_41
Caption: Across both lines, the essential genes exploited by BETi were enriched for members of **3**  Supplementary Data 3
Genes (25): POM121, E2F3, MCM6, DSN1, LDHA, ORC6, CDC14A, RPA3, POLD3, TK2, EP300, HSPA9, PSMA2, CDC26, RANBP2, NT5C2, SLC2A2, HLA-C, EIF4G1, RFC4, MCM8, RPL35A, CKAP5, B3GNT6, EXOSC4

Column: 41467_2019_10307_MOESM5_ESM.xlsx-D458andD283-Unnamed_42
Caption: Across both lines, the essential genes exploited by BETi were enriched for members of **3**  Supplementary Data 3
Genes (25): E2F1, HLA-DPA1, SLC2A3, RPA4, NT5C3A, TYMS, HBP1, RAE1, EXOSC5, RPL36, EIF4G2, SEH1L, CDC27, MNAT1, CDC16, CLASP1, B3GNT7, POLD4, PSMA3, RAD1, MCM7, E2F4, LIN28B, RFC5, HSPD1

Column: 41467_2019_10307_MOESM5_ESM.xlsx-D458andD283-Unnamed_43
Caption: Across both lines, the essential genes exploited by BETi were enriched for members of **3**  Supplementary Data 3
Genes (24): EXOSC6, E2F5, B3GNT8, LSM1, NT5E, MAX, SLC2A4, SMN1, EIF4G3, HDAC1, MCM8, E2F2, CDC45, RPA1, PSMA4, RAD17, CLIP1, CDC20, POLE, HLA-DPB1, MYC, RANBP2, SSBP1, RPL36A

Column: 41467_2019_10307_MOESM5_ESM.xlsx-D458andD283-Unnamed_44
Caption: Across both lines, the essential genes exploited by BETi were enriched for members of **3**  Supplementary Data 3
Genes (23): FCGR1A, HLA-DQA1, MNAT1, NT5M, PSMA5, CDC23, ORC1, B3GNT9, SLC37A4, E2F3, DBF4, POLE2, SMN2, FBXO5, RAD9A, LSM2, RHAG, RPA2, RPL36AL, CDC6, RIOX2, HIC1, EXOSC7

Column: 41467_2019_10307_MOESM5_ESM.xlsx-D458andD283-Unnamed_45
Caption: Across both lines, the essential genes exploited by BETi were enriched for members of **3**  Supplementary Data 3
Genes (23): DNA2, MYC, EXOSC8, RPL37, RHCG, TPR, ORC2, HLA-DQA2, PSMA6, MMP9, LSM3, HDAC1, KAT2A, QTGAL, PRIM1, RFC2, RPA3, CDC7, CDC25A, ERCC6L, NUDT2, SNRPB, RPL22

Column: 41467_2019_10307_MOESM5_ESM.xlsx-D458andD283-Unnamed_46
Caption: Across both lines, the essential genes exploited by BETi were enriched for members of **3**  Supplementary Data 3
Genes (21): EXOSC9, RPL37A, LIN37, RFC3, SNRPD1, ORC1, PSMA7, HLA-DRB1, PRIM2, LSM4, B4GALT1, SEH1L, ORC3, MTA1, FLNB, DSN1, PNP, KAT2B, CDC25B, FBXO5, CDK1

Column: 41467_2019_10307_MOESM5_ESM.xlsx-D458andD283-Unnamed_47
Caption: Across both lines, the essential genes exploited by BETi were enriched for members of **3**  Supplementary Data 3
Genes (22): LSM5, E2F1, PNPT1, GMNN, RPL23, FAM153A, SNRPD2, RPL38, MTDH, ORC4, ORC2, MCL1, PSMA8, FYN, HLA-DRB3, RFC4, CDC25C, PSMA1, SLC10A6, CDK2, LIN52, B4GALT2

Column: 41467_2019_10307_MOESM5_ESM.xlsx-D458andD283-Unnamed_48
Caption: Across both lines, the essential genes exploited by BETi were enriched for members of **3**  Supplementary Data 3
Genes (21): MCM3, LIN54, CDK4, LSM6, SLC11A1, RPL39, RPL23A, PSMA2, POLA1, FAU, B4GALT3, ORC5, RFC5, HLA-DRB5, E2F2, CDC26, PSMB1, MYC, GAB2, GORASP1, ORC3

Column: 41467_2019_10307_MOESM5_ESM.xlsx-D458andD283-Unnamed_49
Caption: Across both lines, the essential genes exploited by BETi were enriched for members of **3**  Supplementary Data 3
Genes (20): B4GALT4, MYCT1, CDK6, LSM7, SLC12A1, RPL3L, INCENP, E2F3, POLA2, PSMB10, HLA-F, GEMIN2, ORC4, RPA1, LIN9, ORC6, MYBL2, SNRPD3, PSMA3, GBP1

Column: 41467_2019_10307_MOESM5_ESM.xlsx-D458andD283-Unnamed_50
Caption: Across both lines, the essential genes exploited by BETi were enriched for members of **3**  Supplementary Data 3
Genes (20): SNRPE, CDC27, MYC, ERCC6L, RPL4, RPA2, B4GALT5, CDK7, NBN, POLD1, PCNA, PSMB2, MPHOSPH6, HLA-G, SLC12A2, ORC5, ITGB3BP, PSMA4, GBP2, GEMIN4

Column: 41467_2019_10307_MOESM5_ESM.xlsx-D458andD283-Unnamed_51
Caption: Across both lines, the essential genes exploited by BETi were enriched for members of **3**  Supplementary Data 3
Genes (19): CDC45, NAA38, POLA1, POLD2, GBP4, B4GALT6, RPL41, KIF18A, PSMB3, FBXO5, PSMA5, ORC6, NUCLEOLIN, SLC12A4, GEMIN5, ORC1, SNRPF, RPA3, CDKN1A

Column: 41467_2019_10307_MOESM5_ESM.xlsx-D458andD283-Unnamed_52
Caption: Across both lines, the essential genes exploited by BETi were enriched for members of **3**  Supplementary Data 3
Genes (20): ICAM1, WEE1, POLA2, SLC12A5, RPL5, BCS1L, PLAU, GBP5, CDC6, POLD3, FEN1, SNRPG, KIF20A, PCNA, NDUFAF2, TENT4A, CDKN1B, GEMIN6, PSMA6, PSMB4

Column: 41467_2019_10307_MOESM5_ESM.xlsx-D458andD283-Unnamed_53
Caption: Across both lines, the essential genes exploited by BETi were enriched for members of **3**  Supplementary Data 3
Genes (19): PAPOLA, GEMIN7, NME1, POLA1, GBP6, SLC12A6, POLD4, PSMA7, PSMB5, KIF23, POLD1, SNUPN, TIMM21, RPL6, IFI27, PKMYT1, GINS1, CDKN1C, CDC7

Column: 41467_2019_10307_MOESM5_ESM.xlsx-D458andD283-Unnamed_54
Caption: Across both lines, the essential genes exploited by BETi were enriched for members of **3**  Supplementary Data 3
Genes (21): PSMA8, IFI35, GBP7, RPL24, C1GALT1, TGS1, PSMB6, CDCA8, POLA1, RPL7, POLE, MAX, PAPOLB, KIF2A, SLC12A7, CDKN2A, PRMT5, POLD2, NME2, GINS2, GSPT2

Column: 41467_2019_10307_MOESM5_ESM.xlsx-D458andD283-Unnamed_55
Caption: Across both lines, the essential genes exploited by BETi were enriched for members of **3**  Supplementary Data 3
Genes (21): HNRNPD, RANBP1, TPR, PSMB1, CDK1, RPL26, POLA2, RPL7A, POLD3, POLE2, IFI6, PSMB7, GH1, GINS4, PAPOLG, C1GALT1C1, KIF2B, SLC13A1, NPM1, MCM10, CDKN2B

Column: 41467_2019_10307_MOESM5_ESM.xlsx-D458andD283-Unnamed_56
Caption: Across both lines, the essential genes exploited by BETi were enriched for members of **3**  Supplementary Data 3
Genes (21): MCM2, POLE3, RPL8, POLD4, CALR, KIF2C, PARN, CDKN2C, IFIT1, GMNN, HSPA1B, WDR77, PSMB8, ODC1, RPL26L1, PSMB10, RB1, GH2, SLC13A2, POLE, CDK2

Column: 41467_2019_10307_MOESM5_ESM.xlsx-D458andD283-Unnamed_57
Caption: Across both lines, the essential genes exploited by BETi were enriched for members of **3**  Supplementary Data 3
Genes (19): PATL1, IFIT2, POLE2, SLC13A3, PDCD10, RBBP4, POLE4, KNTC1, RPL9, POLE, MCM3, CDK4, PSMB2, PSMB9, HSPA8, CDKN2D, GHR, CANX, GORASP1

Column: 41467_2019_10307_MOESM5_ESM.xlsx-D458andD283-Unnamed_58
Caption: Across both lines, the essential genes exploited by BETi were enriched for members of **3**  Supplementary Data 3
Genes (18): CCT2, PSMB3, SLC13A5, PSMC1, POLE2, MCM4, GRB2, CHEK1, POLR1A, PPP2CA, HSPB1, CDK5RAP2, IFIT3, RPLP0, PEG10, RBBP8, INCENP, PNPT1

Column: 41467_2019_10307_MOESM5_ESM.xlsx-D458andD283-Unnamed_59
Caption: Across both lines, the essential genes exploited by BETi were enriched for members of **3**  Supplementary Data 3
Genes (18): KHSRP, MCM5, IFITM1, PSMB4, POLR1B, SLC14A1, ITGB3BP, PPP2CB, PSMC2, RPLP1, HCK, CDK6, CCT3, RBL1, PRIM1, PFKM, CNOT9, CHEK2

Column: 41467_2019_10307_MOESM5_ESM.xlsx-D458andD283-Unnamed_60
Caption: Across both lines, the essential genes exploited by BETi were enriched for members of **3**  Supplementary Data 3
Genes (19): SKIC2, IFITM2, MCM6, PPP2R1A, CCT4, PSMC3, CDK7, CREBBP, PRIM2, PIM1, SLC14A2, KIF18A, HERC5, POLR1C, MAD1L1, PSMB5, RPLP2, RPL27, RBL2

Column: 41467_2019_10307_MOESM5_ESM.xlsx-D458andD283-Unnamed_61
Caption: Across both lines, the essential genes exploited by BETi were enriched for members of **3**  Supplementary Data 3
Genes (19): CUL1, PSMA1, MTREX, PMAIP1, RPL27A, RRM1, KIF20A, MCM7, IFITM3, CDKN1A, PSMB6, MAD2L1, HGF, SLC15A1, RPS10, CCT5, PSMC4, POLR1D, PPP2R1B

Column: 41467_2019_10307_MOESM5_ESM.xlsx-D458andD283-Unnamed_62
Caption: Across both lines, the essential genes exploited by BETi were enriched for members of **3**  Supplementary Data 3
Genes (19): DBF4, IFNA1, PSMC5, KIF23, PSMA2, POLR1E, HLA-A, PSMB7, SLC15A2, RPS11, MCM8, CDKN1B, RRM2, SKIC3, POLR3D, RPL28, PPP2R3B, MAPRE1, CCT6A

Column: 41467_2019_10307_MOESM5_ESM.xlsx-D458andD283-Unnamed_63
Caption: Across both lines, the essential genes exploited by BETi were enriched for members of **3**  Supplementary Data 3
Genes (19): SKIC8, SLC15A3, PRIM1, PSMB8, PSMC6, IFNA10, RPS12, E2F1, PSMA3, CDKN2A, RPL29, MCM10, CCT7, KIF2A, RYBP, POLR2A, PRDX3, MNAT1, HLA-B

Column: 41467_2019_10307_MOESM5_ESM.xlsx-D458andD283-Unnamed_64
Caption: Across both lines, the essential genes exploited by BETi were enriched for members of **3**  Supplementary Data 3
Genes (19): KIF2B, PTMA, PSMB9, MCM2, HLA-C, SERPINE1, CDKN2B, PSMD1, PSMA4, RPS13, E2F2, IFNA14, RPL3, SLC15A4, XRN1, POLR2B, PRIM2, CCT8, MYBL2

Column: 41467_2019_10307_MOESM5_ESM.xlsx-D458andD283-Unnamed_65
Caption: Across both lines, the essential genes exploited by BETi were enriched for members of **3**  Supplementary Data 3
Genes (19): E2F3, PSMD10, HLA-DPA1, KIF2C, RCC1, SIRT1, XRN2, MCM3, MYC, PSMA5, RPS15, CDKN2C, PSMA1, PSMC1, POLR2C, RPL30, SLC16A1, IFNA16, CHCHD4

Column: 41467_2019_10307_MOESM5_ESM.xlsx-D458andD283-Unnamed_66
Caption: Across both lines, the essential genes exploited by BETi were enriched for members of **3**  Supplementary Data 3
Genes (19): ORC1, PSMC2, RPL11, PSMA6, COQ2, RPS15A, PSMD11, PSMA2, RPL31, ZCCHC7, POLR2D, SMARCA2, SLC16A10, KNTC1, MCM4, HLA-DPB1, E2F4, CDKN2D, IFNA17

Column: 41467_2019_10307_MOESM5_ESM.xlsx-D458andD283-Unnamed_67
Caption: Across both lines, the essential genes exploited by BETi were enriched for members of **3**  Supplementary Data 3
Genes (17): PSMC3, PSMA3, SP1, LIG1, CDT1, RPS16, COX17, MCM5, PSMD12, HLA-DQA1, ORC2, E2F5, RUVBL1, SLC16A3, POLR2E, IFNA2, PSMA7

Column: 41467_2019_10307_MOESM5_ESM.xlsx-D458andD283-Unnamed_68
Caption: Across both lines, the essential genes exploited by BETi were enriched for members of **3**  Supplementary Data 3
Genes (16): HLA-DQA2, EP300, PSMA4, SLC16A7, CS, IFNA21, ORC3, PSMC4, RPS17, CENPA, PSMA8, MCM6, POLR2F, RUVBL2, PSMD13, SULT2A1

Column: 41467_2019_10307_MOESM5_ESM.xlsx-D458andD283-Unnamed_69
Caption: Across both lines, the essential genes exploited by BETi were enriched for members of **3**  Supplementary Data 3
Genes (17): RPL32, POLR2G, HLA-DRB1, ESPL1, MCM7, PSMD14, IFNA4, SLC16A8, TFDP1, CYC1, RPS18, CENPC, ORC4, PSMC5, PSMB1, PSMA5, SERPINI1

Column: 41467_2019_10307_MOESM5_ESM.xlsx-D458andD283-Unnamed_70
Caption: Across both lines, the essential genes exploited by BETi were enriched for members of **3**  Supplementary Data 3
Genes (17): SLC17A1, PSMD2, PSMA6, POLR2H, PSMC6, RPS19, SHMT1, DAD1, MAD1L1, HLA-DRB3, IFNA5, MCM8, FZR1, CENPH, PSMB10, ORC5, TFDP2

Column: 41467_2019_10307_MOESM5_ESM.xlsx-D458andD283-Unnamed_71
Caption: Across both lines, the essential genes exploited by BETi were enriched for members of **3**  Supplementary Data 3
Genes (18): GADD45A, PSMD3, ORC6, PSMD1, IFNA6, MAD2L1, HLA-DRB5, RPL34, RPS2, SLC17A5, POLR2I, MIS12, DDOST, PSMA7, PSMB2, TFE3, CENPI, SLC2A1

Column: 41467_2019_10307_MOESM5_ESM.xlsx-D458andD283-Unnamed_72
Caption: Across both lines, the essential genes exploited by BETi were enriched for members of **3**  Supplementary Data 3
Genes (17): SMAD3, PSMD10, IFNA7, HLA-F, POLR2J, PCNA, RPS20, CENPU, GADD45B, CPAP, MAPRE1, PSMB3, SLC17A6, TK1, PSMD4, DHPS, PSMB1

Column: 41467_2019_10307_MOESM5_ESM.xlsx-D458andD283-Unnamed_73
Caption: Across both lines, the essential genes exploited by BETi were enriched for members of **3**  Supplementary Data 3
Genes (17): CENPK, PSMD11, MCM10, PSMD5, PSMB10, PKMYT1, IFNA8, SMAD4, TOPBP1, GADD45G, SLC17A7, NDC80, PSMB4, DNAJC19, RPS21, HLA-G, POLR2J2

Column: 41467_2019_10307_MOESM5_ESM.xlsx-D458andD283-Unnamed_74
Caption: Across both lines, the essential genes exploited by BETi were enriched for members of **3**  Supplementary Data 3
Genes (18): PSMD12, LSM1, RPL35, TP73, SNAI1, RPS23, PSMB2, DOHH, CENPL, POLR2J3, POLA1, SLC17A8, PSMB5, IFNAR1, GSK3B, NDEL1, MCM2, PSMD6

Column: 41467_2019_10307_MOESM5_ESM.xlsx-D458andD283-Unnamed_75
Caption: Across both lines, the essential genes exploited by BETi were enriched for members of **3**  Supplementary Data 3
Genes (19): PSMB6, RPL35A, MCM3, CENPM, LSM2, SUPT3H, RPS24, POLR2K, POLA2, SLC18A1, PSMD13, DOLK, IFNAR2, HDAC1, PSMB3, PSMD7, TRIM28, NSL1, HRAS

Column: 41467_2019_10307_MOESM5_ESM.xlsx-D458andD283-Unnamed_76
Caption: Across both lines, the essential genes exploited by BETi were enriched for members of **3**  Supplementary Data 3
Genes (19): NUDC, POLE, PSMD14, MCM4, PSMD8, CENPN, IFNB1, RPS25, PSMB4, HDAC2, PSMB7, POLR2L, LSM3, TRRAP, ICAM1, DOLPP1, RPL36, SUPT7L, SLC18A2

Column: 41467_2019_10307_MOESM5_ESM.xlsx-D458andD283-Unnamed_77
Caption: Across both lines, the essential genes exploited by BETi were enriched for members of **3**  Supplementary Data 3
Genes (18): PSMB8, TAF10, TYMS, POLR3A, LSM4, PSMB5, MCM5, SLC1A1, IFNG, RPS26, IFI27, RPL36A, NUF2, POLE2, DPAGT1, PSMD9, CENPO, PSMD2

Column: 41467_2019_10307_MOESM5_ESM.xlsx-D458andD283-Unnamed_78
Caption: Across both lines, the essential genes exploited by BETi were enriched for members of **3**  Supplementary Data 3
Genes (17): PPP2CA, POLR3B, PSMB6, TAF12, IFI35, SLC1A2, IFNGR1, UXT, PSME1, MCM6, PSMD3, PSMB9, CENPP, RPS27, LSM5, DPM1, NUP107

Column: 41467_2019_10307_MOESM5_ESM.xlsx-D458andD283-Unnamed_79
Caption: Across both lines, the essential genes exploited by BETi were enriched for members of **3**  Supplementary Data 3
Genes (17): MCM7, SLC1A3, PSMB7, IFI6, NUP133, PPP2CB, PSMC1, RPS27A, DPM2, PSMD4, CENPQ, PSME2, WASF1, POLR3C, IFNGR2, LSM6, TAF4B

Column: 41467_2019_10307_MOESM5_ESM.xlsx-D458andD283-Unnamed_80
Caption: Across both lines, the essential genes exploited by BETi were enriched for members of **3**  Supplementary Data 3
Genes (17): TAF9, PSMB8, CENPT, PSMD5, PPP2R1A, PSMC2, SLC1A4, MAGOH, RPS27L, XRCC1, POLR3D, IP6K2, DPM3, MCM8, IFIT1, PSME4, NUP37

Column: 41467_2019_10307_MOESM5_ESM.xlsx-D458andD283-Unnamed_81
Caption: Across both lines, the essential genes exploited by BETi were enriched for members of **3**  Supplementary Data 3
Genes (18): MIS12, PSMC3, PSMD6, IFIT2, MAPK11, IRF1, YY1, RPS28, TERT, PSMB9, MAD1L1, EDEM1, CEP135, POLR3F, PPP2R1B, PSMF1, NUP43, SLC1A5

Column: 41467_2019_10307_MOESM5_ESM.xlsx-D458andD283-Unnamed_82
Caption: Across both lines, the essential genes exploited by BETi were enriched for members of **3**  Supplementary Data 3
Genes (17): POLR3G, RPA1, TFRC, RPS29, MAPK14, SLC1A6, MAD2L1, IFIT3, PSMC4, PSMC1, PPP2R2A, NUP85, CEP164, EDEM2, PSMD7, IRF2, CENPU

Column: 41467_2019_10307_MOESM5_ESM.xlsx-D458andD283-Unnamed_83
Caption: Across both lines, the essential genes exploited by BETi were enriched for members of **3**  Supplementary Data 3
Genes (17): IFITM1, NDC80, MAPKAPK2, RPA2, TK1, PSMD8, PSMC2, PPP2R3B, CEP192, IRF3, SLC1A7, EDEM3, RPS3, MAD2L2, ORC1, PSMC5, POLR3GL

Column: 41467_2019_10307_MOESM5_ESM.xlsx-D458andD283-Unnamed_84
Caption: Across both lines, the essential genes exploited by BETi were enriched for members of **3**  Supplementary Data 3
Genes (18): PRIM1, EEF1A1, IRF4, IFITM2, TP53, PSMC6, CEP250, SLC20A1, PSMD9, POLR3H, PSMC3, RPL37, RPS3A, NCBP1, RPA3, ORC2, NDEL1, MCM2

Column: 41467_2019_10307_MOESM5_ESM.xlsx-D458andD283-Unnamed_85
Caption: Across both lines, the essential genes exploited by BETi were enriched for members of **3**  Supplementary Data 3
Genes (18): RPS4X, SLC20A2, CEP290, EEF1B2, PSME1, RPL37A, IFITM3, RPA4, PSMD1, MCM3, ORC3, POLR3K, PSMC4, IRF5, NSL1, TRRAP, PRIM2, NCBP2

Column: 41467_2019_10307_MOESM5_ESM.xlsx-D458andD283-Unnamed_86
Caption: Across both lines, the essential genes exploited by BETi were enriched for members of **3**  Supplementary Data 3
Genes (18): EEF1D, SLC22A1, MCM4, IFNA1, NUDC, RPL38, PSME2, PSMD10, ORC4, IRF6, PSMA1, NUP107, PRIM1, CEP41, RPS27A, RPS4Y1, UBTF, PSMC5

Column: 41467_2019_10307_MOESM5_ESM.xlsx-D458andD283-Unnamed_87
Caption: Across both lines, the essential genes exploited by BETi were enriched for members of **3**  Supplementary Data 3
Genes (15): NUP133, PSMD11, PSMC6, NUF2, SLC22A11, CEP57, RPL39, IFNA10, MCM5, ORC5, RPS5, PRIM2, PSME4, PSMA2, IRF7

Column: 41467_2019_10307_MOESM5_ESM.xlsx-D458andD283-Unnamed_88
Caption: Across both lines, the essential genes exploited by BETi were enriched for members of **3**  Supplementary Data 3
Genes (17): PSMD12, RRM1, IFNA14, PSMF1, SLC22A12, NUP153, NUP107, PSMD1, UBA52, PSMA3, CEP63, EEF1G, MCM6, RPL3L, ORC6, IRF8, RPS6

Column: 41467_2019_10307_MOESM5_ESM.xlsx-D458andD283-Unnamed_89
Caption: Across both lines, the essential genes exploited by BETi were enriched for members of **3**  Supplementary Data 3
Genes (16): RRM2, IFNA16, EEF2, SLC22A15, PSMD10, PSMA4, PAFAH1B1, NUP133, RB1, IRF9, PSMD13, MCM7, CEP70, NUP155, RPL4, RPS7

Column: 41467_2019_10307_MOESM5_ESM.xlsx-D458andD283-Unnamed_90
Caption: Across both lines, the essential genes exploited by BETi were enriched for members of **3**  Supplementary Data 3
Genes (16): CEP72, NUP37, EIF1AX, SLC22A16, RPL41, PSMD14, RPS8, PSMD11, RRM2B, MDM2, PLK1, NUP188, PSMA5, IFNA17, RFC2, ISG15

Column: 41467_2019_10307_MOESM5_ESM.xlsx-D458andD283-Unnamed_91
Caption: Across both lines, the essential genes exploited by BETi were enriched for members of **3**  Supplementary Data 3
Genes (16): NUP43, TK1, RPS9, EIF2B1, RFC3, CEP76, RPL5, MYC, SLC67A1, PSMD12, PMF1, PSMD2, PSMA6, ISG20, NUP205, IFNA2

Column: 41467_2019_10307_MOESM5_ESM.xlsx-D458andD283-Unnamed_92
Caption: Across both lines, the essential genes exploited by BETi were enriched for members of **3**  Supplementary Data 3
Genes (15): PSMD13, TK2, POLA1, JAK1, RPSA, NUP210, PSMD3, ORC1, RFC4, PSMA7, EIF2B2, IFNA21, NUP85, CETN2, SLC22A2

Column: 41467_2019_10307_MOESM5_ESM.xlsx-D458andD283-Unnamed_93
Caption: Across both lines, the essential genes exploited by BETi were enriched for members of **3**  Supplementary Data 3
Genes (16): PSMD4, CKAP5, ORC2, IFNA4, SLC22A3, ORC1, NUP214, RSL24D1, PSMD14, JAK2, TXNRD1, POLA2, RFC5, EIF2B3, RPL6, PSMB1

Column: 41467_2019_10307_MOESM5_ESM.xlsx-D458andD283-Unnamed_94
Caption: Across both lines, the essential genes exploited by BETi were enriched for members of **3**  Supplementary Data 3
Genes (14): IFNA5, PSMD2, KPNA1, ORC2, CKS1B, EIF2B4, POLE, ORC3, SLC22A4, TXNRD2, NUP35, RPA1, PSMB10, PSMD5

Column: 41467_2019_10307_MOESM5_ESM.xlsx-D458andD283-Unnamed_95
Caption: Across both lines, the essential genes exploited by BETi were enriched for members of **3**  Supplementary Data 3
Genes (16): PSMD6, KPNA2, UBA52, NUP37, CLASP1, PSMD3, RPL7, ORC3, SLC22A5, TYMP, IFNA6, EIF2B5, RPA2, ORC4, POLE2, PSMB2

Column: 41467_2019_10307_MOESM5_ESM.xlsx-D458andD283-Unnamed_96
Caption: Across both lines, the essential genes exploited by BETi were enriched for members of **3**  Supplementary Data 3
Genes (15): NUP43, PSMD4, PPP1CC, TYMS, ORC4, SLC22A6, IFNA7, ORC5, RPA3, EIF2S1, KPNA3, CLIP1, PSMD7, PSMB3, RPL7A

Column: 41467_2019_10307_MOESM5_ESM.xlsx-D458andD283-Unnamed_97
Caption: Across both lines, the essential genes exploited by BETi were enriched for members of **3**  Supplementary Data 3
Genes (14): SLC22A7, RPS27A, IFNA8, PSMD5, PSMB4, CNTRL, UCK1, ORC6, NUP50, PSMD8, KPNA4, PPP2CA, ORC5, EIF2S2

Column: 41467_2019_10307_MOESM5_ESM.xlsx-D458andD283-Unnamed_98
Caption: Across both lines, the essential genes exploited by BETi were enriched for members of **3**  Supplementary Data 3
Genes (13): PSMD9, IFNAR1, ORC6, EIF2S3, PCNA, SLC22A8, CSNK1D, PPP2CB, UCK2, PSMD6, NUP54, KPNA5, PSMB5

Column: 41467_2019_10307_MOESM5_ESM.xlsx-D458andD283-Unnamed_99
Caption: Across both lines, the essential genes exploited by BETi were enriched for members of **3**  Supplementary Data 3
Genes (15): RPL8, KPNB1, PSMD7, UCKL1, PSMB6, CSNK1E, NUP62, PKMYT1, PPP2R1A, PSME1, UBA52, EIF3A, PAFAH1B1, IFNAR2, SLC24A1
